Gene lists read by software from the paper's tables and supplementary files (Rummagene). Names were converted to human gene symbols, whatever the organism studied; row order is not kept.

Genes (14): RGS13 PRSS1 LSM14B CXCL9 TOM1L2 STK39 CXCL10 PCDH11Y ADAMDEC1 OR10G8 ADAM28 H3-4 CLIC2 KRTAP6-3
Column: e01918-17.nxml--Gene_symbol
Caption: EBNA3A target cellular genes were found in the top 15 genes repressed by EBNA3A (**Table 1**)  Top 15 cellular genes repressed by EBNA3ACXCL9RGS13ADAMDEC1CLIC2PCDH11YPRSS1CXCL10OR10G8TOM1L2HIST3H3STK39ADAM28LSM14BKRTAP6-3C21orf99

Paper: PMC5972881
